Gene lists read by software from the paper's tables and supplementary files (Rummagene). Names were converted to human gene symbols, whatever the organism studied; row order is not kept.

Genes (8): L1CAM, ATL1, PLP1, SP2, SP4, SP3, SP1, SPAST
Column: mmc7.xlsx-final_table_SNITRO_peptids-MS_IDENTIFICATION
Caption: Supplementary material

Paper: PMC5647517
